Source: Rummagene, which extracts columns of genes from supplementary tables. Genes are given as human symbols even where the study used another organism, and not in the table's order.

Genes (8): DOK5, ACP1, F2RL1, BMP7, SH3YL1, GRID2, GRIN3A, GRIK1
Column: JCPH-65-1844-s001.docx-5-Gene; JCPH-65-1844-s001.docx-6-Gene

Genes (114): GOLGA6L4, GALNT17, MKI67, DPPA4, TMTC4, LRRC4C, EPHA4, DCC, MON2, PKD1L1, CDC42BPA, THEMIS, NELL1, SEZ6L, CCDC149, STK17A, ZNF248, ZC3H3, MYT1L, DEUP1, ZIC4, LVRN, HHIP, OR3A1, PADI3, JMJD1C, SLC36A1, UBE2U, SLITRK6, URGCP-MRPS24, CER1, IRX1, QSOX1, ZDHHC19, TECRL, MECOM, ITGAX, SEMA6A, MTOR, ANXA2R, HNRNPA0, CLIC5, GPR12, PCDH15, GRM7, PAPLN, RPL10L, ZNF37A, COA1, ABCE1, ZNF521, CXCR5, REEP3, CERS5, LRFN5, PCP4, SEMA3A, C1QTNF9, ALG12, POLM, ARHGAP32, TRAK2, EVI5, FUT9, ASAH1, BPIFB1, WNT7B, TSPYL5, PCMTD1, PTTG1IP2, PLCB1, COL22A1, ARMH2, SLC4A3, NRBF2, CHAC2, ERN2, CDH7, MEX3B, SP4, ANO3, NUP35, GTF2B, DLC1, SREBF2, OTOL1, PKD2L2, SERPINB8, DNAJC15, CSMD3, SCCPDH, POGK, ZNF25, FAM240C, KLHL1, RBM43, ENTREP1, CRMP1, EPHB1, OR8B4, KLF9, CCDC122, SLC32A1, PLXNA2, ATP10B, TMEM106B, EIF5A2, IFNL1, CACNA1E, SPRY2, CYLC2, ESM1, LINGO2, TM7SF3
Column: JCPH-65-1844-s002.xlsx-final_annotation_gwas_matched-Unnamed_5

Paper: PMC12649305
